Paper: PMC11424587
Source: Rummagene, which extracts columns of genes from supplementary tables. Genes are given as human symbols even where the study used another organism, and not in the table's order.

Column: aging-16-206094-s004.docx-0-Supplementary_Table_3_Association_of_candidate_gene_SNPs_with_OA_in_Asian_1
Genes (12): ADAM12, ADAMTS5, CALM1, CYP19A1, ESR1, FAS, GDF5, LRCH1, NME8, RHOB, SMAD3, VDR
